Paper: PMC8060032 (part 2 of 2)
Source: Rummagene, which extracts columns of genes from supplementary tables. Genes are given as human symbols even where the study used another organism, and not in the table's order.

Column: elife-63115-supp3.xlsx-ST3w-Unnamed_1
Genes (11): ACVR2B, ADORA2B, AMT, APH1A, KCNJ1, LINGO1, MST1R, OPRL1, PIK3C2B, PPARD, PYGB

Column: elife-63115-supp2.xlsx-ST2e-Supplementary_File_2e_Single_drug-gene_interactions_in_the_ALK_pathway_gene-set; elife-63115-supp2.xlsx-ST2e-Unnamed_1; elife-63115-supp2.xlsx-ST2e-Unnamed_3
Caption: family – β = 0.973, SE = 0.2, p=9.3×10−7, PT <0.5, NGenes = 22 (**Supplementary file 2a**)  Pharmagenic enrichment score gene-sets.(a) Candidate PES gene-set identification for FEV1 and FVC – FDR < 0.1 (conservative genic boundaries). (b) Candidate PES gene-set identification for FEV1 and FVC – FDR < 0.1 (liberal genic boundaries). (c) FDA-approved DrugBank compounds with overrepresented targets in a PES candidate gene-set. (d) Evaluation of FDA-approved DrugBank compounds with overrepresented targets in a PES candidate gene-set. (e) Single drug–gene interactions in the ALK pathway gene-set. (f) Single drug–gene interactions in the basal cell carcinoma gene-set. (g) Single drug–gene interactions in the dilated cardiomyopathy gene-set. (h) Single drug–gene interactions in the Hedgehog signalling pathway gene-set (KEGG). (i) Single drug–gene interactions in the pathways in cancer gene-set (j) Single drug–gene interactions in the TGF-beta signalling pathway gene-set. (k) Single drug–gene interactions in the ECM (NABA matrisome) gene-set. (l) Single drug–gene interactions in the BMP pathway gene-set. (m) Single drug–gene interactions in the Hedgehog signalling pathway (PID) gene-set. (n) Single drug–gene interactions in the circadian clock gene-set. (o) Single drug–gene interactions in the class b2 secretin family receptors gene-set. (p) Single drug–gene interactions in the extension of telomeres gene-set
Genes (12): APC, ATF2, CTNNB1, GSK3B, NPPA, NPPB, RFC1, SMAD4, TGFB1, TGFBR1, TGFBR2, TGFBR3

Column: elife-63115-supp2.xlsx-ST2f-Supplementary_File_2f_Single_drug-gene_interactions_in_the_Basal_cell_carcinoma_gene-set; elife-63115-supp2.xlsx-ST2f-Unnamed_1; elife-63115-supp2.xlsx-ST2f-Unnamed_3
Genes (11): APC, CTNNB1, FZD6, GLI1, GSK3B, PTCH1, SHH, SMO, SUFU, TCF7L2, TP53

Column: elife-63115-supp2.xlsx-ST2g-Supplementary_File_2g_Single_drug-gene_interactions_in_the_Dilated_cardiomyopathy_gene-set; elife-63115-supp2.xlsx-ST2g-Unnamed_1; elife-63115-supp2.xlsx-ST2g-Unnamed_3
Genes (40): ACTB, ACTC1, ADRB1, ATP2A2, CACNA1C, CACNA1D, CACNA1F, CACNA1S, CACNA2D1, CACNA2D2, CACNA2D3, CACNA2D4, CACNB1, CACNB2, CACNB3, CACNB4, CACNG1, CACNG2, CACNG3, CACNG4, CACNG5, CACNG6, CACNG7, DES, DMD, GNAS, ITGA2, ITGA2B, ITGA4, ITGA5, ITGAV, ITGB1, ITGB3, ITGB7, LAMA2, RYR2, TGFB1, TNF, TNNC1, TPM3

Column: elife-63115-supp2.xlsx-ST2h-Supplementary_File_2h_Single_drug-gene_interactions_in_the_Hedgehog_signalling_pathway_gene-set_KEGG; elife-63115-supp2.xlsx-ST2h-Unnamed_1; elife-63115-supp2.xlsx-ST2h-Unnamed_3
Genes (8): BTRC, GLI1, GSK3B, LRP2, PTCH1, SHH, SMO, SUFU

Column: elife-63115-supp2.xlsx-ST2i-Supplementary_File_2i_Single_drug-gene_interactions_in_the_Pathways_in_cancer_gene-set; elife-63115-supp2.xlsx-ST2i-Unnamed_1; elife-63115-supp2.xlsx-ST2i-Unnamed_3
Genes (179): ABL1, AKT1, AKT2, AKT3, APC, AR, ARAF, ARNT, BAD, BAX, BCL2, BCL2L1, BCR, BIRC5, BRAF, BRCA2, CASP3, CBL, CBLB, CBLC, CCND1, CCNE1, CDC42, CDH1, CDK2, CDK4, CDK6, CDKN1A, CDKN1B, CDKN2A, CDKN2B, CHUK, COL4A1, COL4A2, COL4A4, COL4A6, CREBBP, CSF1R, CSF2RA, CSF3R, CTNNB1, CXCL8, DAPK1, E2F1, E2F2, E2F3, EGF, EGFR, EGLN1, EGLN2, EGLN3, EP300, ERBB2, FADD, FAS, FGF1, FGF2, FGF3, FGF4, FGF6, FGFR1, FGFR2, FGFR3, FLT3, FN1, FOS, FOXO1, FZD6, GLI1, GRB2, GSK3B, GSTP1, HDAC1, HDAC2, HGF, HIF1A, HRAS, HSP90AA1, HSP90B1, IGF1R, IKBKB, IKBKG, IL6, ITGA2, ITGA2B, ITGAV, ITGB1, JAK1, JUN, KIT, KLK3, KRAS, LAMA1, LAMA2, LAMA3, LAMA4, LAMA5, LAMB1, LAMB2, LAMB3, LAMB4, LAMC2, LAMC3, MAP2K1, MAP2K2, MAPK1, MAPK10, MAPK3, MAPK8, MET, MLH1, MMP1, MMP2, MMP9, MSH2, MSH3, MSH6, MTOR, MYC, NFKB1, NFKB2, NFKBIA, NOS2, NRAS, NTRK1, PDGFA, PDGFB, PDGFRA, PDGFRB, PGF, PIK3CA, PIK3CB, PIK3CD, PIK3CG, PLCG2, PLD1, PML, PPARD, PPARG, PRKCA, PRKCB, PRKCG, PTCH1, PTEN, PTGS2, RAC1, RAF1, RALA, RALBP1, RARA, RARB, RB1, RBX1, RET, RUNX1, RXRA, RXRB, RXRG, SHH, SLC2A1, SMAD2, SMAD3, SMAD4, SMO, STAT3, STAT5B, STK4, SUFU, TCF7L2, TGFB1, TGFBR1, TGFBR2, TP53, TPM3, VEGFA, VEGFB, VEGFC, VHL, XIAP

Column: elife-63115-supp2.xlsx-ST2j-Supplementary_File_2j_Single_drug-gene_interactions_in_the_TGF-beta_signalling_pathway_gene-set; elife-63115-supp2.xlsx-ST2j-Unnamed_1; elife-63115-supp2.xlsx-ST2j-Unnamed_3
Genes (30): ACVR1C, AMH, AMHR2, CDKN2B, CREBBP, DCN, EP300, FST, IFNG, INHBE, MAPK1, MAPK3, MYC, PPP2CA, PPP2CB, RBL2, RBX1, ROCK1, ROCK2, RPS6KB1, SMAD2, SMAD3, SMAD4, TGFB1, TGFBR1, TGFBR2, THBS1, THBS2, THBS4, TNF

Column: elife-63115-supp2.xlsx-ST2k-Supplementary_File_2k_Single_drug-gene_interactions_in_the_ECM_NABA_matrisome_gene-set; elife-63115-supp2.xlsx-ST2k-Unnamed_1; elife-63115-supp2.xlsx-ST2k-Unnamed_3
Genes (234): A2M, ADAM28, ADIPOQ, AGT, AMBP, AMH, ANGPT2, ANXA1, ANXA11, ANXA2, ANXA5, AREG, BDNF, BGLAP, C1QA, C1QB, C1QC, CCL11, CCL17, CCL2, CCL22, CCL3, CCL4, CCL5, CCL7, CCL8, CCN2, CELA1, CLEC3B, CNTF, COL11A1, COL11A2, COL15A1, COL18A1, COL1A1, COL1A2, COL24A1, COL27A1, COL28A1, COL2A1, COL3A1, COL4A1, COL4A2, COL4A3, COL4A4, COL4A5, COL4A6, COL5A1, COL5A2, COL5A3, COL6A1, COL6A2, COL6A3, COL6A5, COL6A6, COLEC10, CSF1, CSF2, CST3, CTSA, CTSB, CTSC, CTSD, CTSE, CTSG, CTSL, CX3CL1, CXCL10, CXCL12, CXCL2, CXCL8, DCN, EGF, EGLN1, EGLN2, EGLN3, ELANE, EPO, EREG, F10, F12, F2, F7, F9, FGA, FGB, FGF1, FGF2, FGF3, FGF4, FGF6, FGG, FN1, FST, GAS6, GDF15, GDNF, GLDN, HGF, HPSE, HSPG2, HTRA1, HYAL2, IBSP, IFNA1, IFNB1, IFNG, IGF2, IGFBP1, IGFBP3, IGFBP4, IGFBP7, IL10, IL11, IL12A, IL12B, IL13, IL15, IL17A, IL17F, IL18, IL1A, IL1B, IL1RN, IL2, IL23A, IL3, IL5, IL6, IL7, INHBE, KNG1, LAMA1, LAMA2, LAMA3, LAMA4, LAMA5, LAMB1, LAMB2, LAMB3, LAMB4, LAMC2, LAMC3, LEP, LGALS2, LGALS7, LIF, LPA, LTA, LTB, LUM, MBL2, MDK, MMP1, MMP12, MMP13, MMP2, MMP20, MMP7, MMP8, MMP9, MST1, MUC1, MUC16, MUC2, MUC21, NCAN, NGF, NID1, NRG1, NRG3, NTF3, OGFOD1, OGFOD2, P3H1, P3H2, P3H3, P4HA1, P4HTM, PDGFA, PDGFB, PDGFC, PDGFD, PGF, PI3, PLAT, PLAU, PLG, PLOD1, PLOD2, PLOD3, PRG2, PRL, PRSS1, PZP, S100A10, S100A12, S100A13, S100A8, S100B, SDC2, SERPINA3, SERPINA5, SERPINA6, SERPINB2, SERPINC1, SERPIND1, SERPINE1, SERPINF2, SERPING1, SFTPA1, SFTPB, SFTPD, SHH, SLIT1, SPARC, SPP1, ST14, TGFB1, TGM2, THBS1, THBS2, THBS4, THPO, TNF, TNFSF11, TNFSF13B, TPO, VCAN, VEGFA, VEGFB, VEGFC, VTN, VWF

Column: elife-63115-supp2.xlsx-ST2l-Supplementary_File_2l_Single_drug-gene_interactions_in_the_BMP_pathway_gene-set; elife-63115-supp2.xlsx-ST2l-Unnamed_1; elife-63115-supp2.xlsx-ST2l-Unnamed_3; elife-63115-supp2.xlsx-ST2m-Supplementary_File_2m_Single_drug-gene_interactions_in_the_Hedgehog_signalling_pathway_PID_gene-set; elife-63115-supp2.xlsx-ST2m-Unnamed_1; and 1 more
Genes (7): CTDSP1, FST, GSK3B, MAPK1, PPM1A, SMAD4, XIAP

Column: elife-63115-supp2.xlsx-ST2n-Supplementary_Table_2n_Single_drug-gene_interactions_in_the_Circadian_clock_gene-set; elife-63115-supp2.xlsx-ST2n-Unnamed_1; elife-63115-supp2.xlsx-ST2n-Unnamed_3
Genes (20): ATF2, BHLHE40, BTRC, CPT1A, CREB1, CREBBP, DBP, EP300, F7, HDAC3, HIF1A, NCOA1, NCOA3, NR1D1, NR3C1, PER1, PPARA, RORA, RXRA, SERPINE1

Column: elife-63115-supp2.xlsx-ST2o-Supplementary_File_2o_Single_drug-gene_interactions_in_the_Class_b2_secretin_family_receptors_gene-set
Genes (34): ADCYAP1, ADCYAP1R1, ADGRE1, ADGRE2, ADM, CALCA, CALCRL, CD55, CRH, FZD6, GCG, GCGR, GHRH, GHRHR, GIPR, GLP1R, GLP2R, GNAS, GNB3, GNG2, PTCH1, PTH, PTH1R, PTH2R, PTHLH, RAMP1, RAMP2, RAMP3, SCTR, SHH, SMO, VIP, VIPR1, VIPR2

Column: elife-63115-supp2.xlsx-ST2o-Unnamed_1; elife-63115-supp2.xlsx-ST2o-Unnamed_3
Genes (34): ADCYAP1, ADCYAP1R1, ADM, AGT, CALCA, CALCRL, CD55, CRH, FZD6, GCG, GCGR, GHRH, GHRHR, GIPR, GLP1R, GLP2R, GNAS, GNB3, GNG2, JAG1, PTCH1, PTH, PTH1R, PTH2R, PTHLH, RAMP1, RAMP2, RAMP3, SCTR, SHH, SMO, VIP, VIPR1, VIPR2

Column: elife-63115-supp2.xlsx-ST2p-Supplementary_File_2p_Single_drug-gene_interactions_in_the_Extension_of_telomeres_gene-set; elife-63115-supp2.xlsx-ST2p-Unnamed_1; elife-63115-supp2.xlsx-ST2p-Unnamed_3
Genes (10): FEN1, LIG1, PCNA, POLA1, POLA2, POLD1, POLE, POLE2, TERT, WRAP53

Column: elife-63115-supp4.xlsx-ST4a-Unnamed_1
Caption: respiratory viruses to perform computational drug repurposing – SARS-CoV2, H1N1, and the HAdV family (**Supplementary file 4a–c**)  Host-viral interactome results.(a) SARS-CoV2 host–viral interactome – human genes which putatively interact with a viral SARS-CoV2 protein (Gordon et al.). (b) Influenza host–viral interactome – human genes which putatively interact with a viral influenza protein (Watanabe et al, top 91 interacting proteins). (c) Human adenovirus host–viral interactome – human genes which putatively interact with a viral adenovirus protein (Martinez-Martin et al). (d) SARS-CoV2 viral prey proteins which overlap a glycaemic gene ontology pathway. (e) SARS-CoV2 viral prey proteins overlapping glycaemic pathways that demonstrate a high-confidence interaction with an antidiabetic drug target. (f) List of putative antidiabetic compound target genes (DGIdb)
Genes (332): AAR2, AASS, AATF, ABCC1, ACAD9, ACADM, ACSL3, ADAM9, ADAMTS1, AGPS, AKAP8, AKAP8L, AKAP9, ALG11, ALG5, ALG8, ANO6, AP2A2, AP2M1, AP3B1, ARF6, ARL6IP6, ATE1, ATP13A3, ATP1B1, ATP5MG, ATP6AP1, ATP6V1A, BAG5, BCKDK, BCS1L, BRD2, BRD4, BZW2, C1orf50, CCDC86, CDK5RAP2, CENPF, CEP112, CEP135, CEP250, CEP350, CEP43, CEP68, CHMP2A, CHPF, CHPF2, CISD3, CIT, CLCC1, CLIP4, CNTRL, COL6A1, COLGALT1, COMT, COQ8B, CRTC3, CSDE1, CSNK2A2, CSNK2B, CUL2, CWC27, CYB5B, CYB5R3, DCAF7, DCAKD, DCTPP1, DDX10, DDX21, DNAJC11, DNAJC19, DNMT1, DPH5, DPY19L1, ECSIT, EDEM3, EIF4E2, EIF4H, ELOB, ELOC, EMC1, ERC1, ERGIC1, ERLEC1, ERMP1, ERO1B, ERP44, ETFA, EXOSC2, EXOSC3, EXOSC5, EXOSC8, F2RL1, FAM162A, FAM8A1, FAR2, FASTKD5, FBLN5, FBN1, FBN2, FBXL12, FKBP10, FKBP15, FKBP7, FOXRED2, FYCO1, G3BP1, G3BP2, GCC1, GCC2, GDF15, GFER, GGCX, GGH, GHITM, GIGYF2, GLA, GNB1, GNG5, GOLGA2, GOLGA3, GOLGA7, GOLGB1, GORASP1, GPAA1, GPX1, GRIPAP1, GRPEL1, GTF2F2, HDAC2, HEATR3, HECTD1, HMOX1, HOOK1, HS2ST1, HS6ST2, HSBP1, HYOU1, IDE, IL17RA, IMPDH2, INHBE, INTS4, ITGB1, JAKMIP1, LARP1, LARP4B, LARP7, LMAN2, LOX, MAP7D1, MARK1, MARK2, MARK3, MAT2B, MDN1, MEPCE, MFGE8, MIB1, MIPOL1, MOGS, MOV10, MPHOSPH10, MRPS2, MRPS25, MRPS27, MRPS5, MTARC1, MTCH1, MYCBP2, NARS2, NAT14, NDFIP2, NDUFAF1, NDUFAF2, NDUFB9, NEK9, NEU1, NGDN, NGLY1, NHERF1, NIN, NINL, NLRX1, NOL10, NPC2, NPTX1, NSD2, NUP210, NUP214, NUP54, NUP58, NUP62, NUP88, NUP98, NUTF2, OS9, PABPC1, PABPC4, PCNT, PCSK6, PDE4DIP, PDZD11, PIGO, PIGS, PITRM1, PKP2, PLAT, PLD3, PLEKHA5, PLEKHF2, PLOD2, PMPCA, PMPCB, POFUT1, POGLUT2, POGLUT3, POLA1, POLA2, POR, PPIL3, PPT1, PRIM1, PRIM2, PRKACA, PRKAR2A, PRKAR2B, PRRC2B, PSMD8, PTBP2, PTGES2, PUSL1, PVR, QSOX2, RAB10, RAB14, RAB18, RAB1A, RAB2A, RAB5C, RAB7A, RAB8A, RAE1, RALA, RAP1GDS1, RBM28, RBM41, RBX1, RDX, REEP5, REEP6, RETREG3, RHOA, RIPK1, RNF41, RPL36, RRP9, RTN4, SAAL1, SBNO1, SCAP, SCARB1, SCCPDH, SDF2, SELENOS, SEPSECS, SIGMAR1, SIL1, SIRT5, SLC25A21, SLC27A2, SLC30A6, SLC30A7, SLC30A9, SLC44A2, SLU7, SMOC1, SNIP1, SPART, SRP19, SRP54, SRP72, STC2, STOM, STOML2, SUN2, TAPT1, TARS2, TBCA, TBK1, TBKBP1, TCF12, THTPA, TIMM10, TIMM10B, TIMM29, TIMM8B, TIMM9, TLE1, TLE3, TLE5, TM2D3, TMED5, TMEM39B, TMEM97, TOMM70, TOR1A, TOR1AIP1, TRIM59, TRMT1, TSLIG3A, TUBGCP2, TUBGCP3, TYSND1, UBAP2, UBAP2L, UBXN8, UGGT2, UPF1, USP13, USP54, VPS11, VPS39, WASHC4, WFS1, YIF1A, ZC3H18, ZC3H7A, ZDHHC5, ZNF318, ZNF503, ZYG11B

Column: elife-63115-supp4.xlsx-ST4b-Unnamed_1
Genes (87): ANP32B, AP2A2, ATP5PO, BAG3, BASP1, BRD8, BUB3, CAPRIN1, CHERP, CIRBP, CLTC, CNOT1, COA3, CTNNB1, CYC1, DDX21, DDX55, DNAJC11, DPM3, DRC7, EEF1A2, EEF2, EIF6, GBF1, GEMIN4, HNRNPK, IARS1, IGF2BP2, INF2, ITGA3, ITM2B, JAK1, KRT14, LRPPRC, MIGA2, MYH10, NCAPD3, NCLN, NDUFA10, NDUFS8, NFIA, NUP160, NUP205, PCDHB12, PHB1, PPP6C, PSMA4, PSMA5, PSMB2, PSMC1, PSMC4, PSMC6, PSMD11, PSMD12, PSMD13, PSMD14, PSMD2, PSMD6, RCN1, RPL26, S100A4, SAMHD1, SDF2L1, SDF4, SF3A2, SF3B2, SF3B4, SNRNP200, SNRNP70, SNRPC, SNRPD3, SQSTM1, SRSF8, STK38, TAF15, TESC, THOC2, TOMM40, TRA2B, TRAPPC9, TRIM28, TRIR, UAP1, USP9X, VCP, XPO1, ZC3H15

Column: elife-63115-supp4.xlsx-ST4c-Unnamed_1
Genes (24): CD244, CD300A, CD300C, CD84, CST3, DEFA3, EPHA6, EPHA8, HAVCR2, IGDCC3, IL11, IL22, ISLR2, LAIR1, LILRB1, LILRB2, LY9, MPZL1, NELL2, PTPRC, SLAMF1, SLAMF6, SLAMF7, SLAMF8

Column: elife-63115-supp4.xlsx-ST4e-Unnamed_2
Genes (20): ABCC8, ACSL4, AGTR2, CALCR, CRH, CXCL8, ERBB2, GLP1R, HRAS, HSPA4, KRAS, LPL, MAP2K3, NPY, PIK3CA, PIK3CB, PIK3CG, RAMP1, RAMP2, RAMP3

Column: elife-63115-supp4.xlsx-ST4f-Unnamed_3
Genes (100): ABCB4, ABCC8, ACACB, ACSL4, AGTR2, AMY2A, APOE, BDNF, BRCA1, BRCA2, CALCR, CCKAR, CCND1, CD40LG, CRH, CXCL8, CYP2C19, CYP2C8, CYP2C9, CYP3A4, CYP3A5, DPP4, DRD2, ERBB2, ESRRA, ESRRG, FFAR1, G6PD, GAA, GADD45A, GANAB, GANC, GFAP, GHRL, GLP1R, GSTM1, HNF4A, HRAS, HSPA4, IDH1, IDO1, INSR, IRS1, KCNJ1, KCNJ10, KCNJ11, KCNJ8, KRAS, LEP, LPL, MAP2K3, MGA, MGAM, MTOR, MYC, NFE2L2, NOS1, NPY, NR1I2, NRAS, PIK3CA, PIK3CB, PIK3CG, PPARA, PPARG, PRKAA1, PRKAB1, PTEN, RAMP1, RAMP2, RAMP3, RBP4, SCD, SERPINE1, SI, SLC29A1, SLC2A1, SLC2A4, SLC30A8, SLC47A1, SLC5A1, SLC5A2, SLCO1B1, SLCO2B1, STK11, TAP2, TCF7L2, TG, TGFB1, THBS1, TLR7, TNF, TP53, TRPC5, TRPM3, UCP2, UGT1A10, VCAM1, VEGFA, XIAP

Column: elife-63115-supp1.xlsx-ST1g-Unnamed_6
Caption: FVC, and/or FEV1/FVC after correcting for the number of tests performed (p<2.9×10−4, Figure 2a, **Supplementary file 1a–c**)  Genetic correlation and causal inference results.(a) Genetic correlations between FEV1 and 172 GWAS from the LDhub library. (b) Genetic correlations between FVC and 172 GWAS from the LDhub library. (c) Genetic correlations between FEV1/FVC and 172 GWAS from the LDhub library. (d) Latent casual variable models constructed between metabolic/hormonal traits and measures of lung function. (e) Two-sample Mendelian randomisation models testing the effect of fasting glucose on lung function. (f) Two-sample Mendelian randomisation models testing the effect of fasting glucose on lung function: sensitivity and pleiotropy analyses. (g) Two-sample Mendelian randomisation models testing the effect of fasting glucose on lung function: leave-one-out analyses. (h) Phenome-wide association study of rs17168486 using GWAS atlas summary statistics. (i) Phenome-wide association study of rs7903146 using GWAS atlas summary statistics. (j) Phenome-wide association study of rs6975024 using GWAS atlas summary statistics. (k) Phenome-wide association study of rs1260326 using GWAS atlas summary statistics. (l) Phenome-wide association study of rs560887 using GWAS atlas summary statistics. (m) Association of fasting glucose IV SNPs with smoking behaviour phenotypes – ever vs. never smoked. (n) Association of fasting glucose IV SNPs with smoking behaviour phenotypes – cigarettes smoked per day
Genes (5): DGKB, G6PC2, GCK, GCKR, TCF7L2
